Paper: PMC4278401
Gene lists read by software from the paper's tables and supplementary files (Rummagene). Names were converted to human gene symbols, whatever the organism studied; row order is not kept.

Column: mv-v20-1680.nxml--Gene
Caption: Table 1. Characteristics of candidate genetic markersCFHCFIC2CFBSKIV2LVEGFAARMS2HTRA1SCARB1PEDFC3APOESYN3/TIMP3
Genes (12): C3 SERPINF1 CFB HTRA1 SKIC2 ARMS2 CFI CFH APOE SCARB1 C2 VEGFA
